Paper: PMC7398168
Source: Rummagene, which extracts columns of genes from supplementary tables. Genes are given as human symbols even where the study used another organism, and not in the table's order.

Column: JEM_20191779_TableS6.docx-0-Gene_symbol
Caption: fide CLK3 interactors (Cesana et al., 2018), validating the approach (Fig. 5 A and **Table S6**)  identifies CLK3-interacting proteins via MS  Click here for additional data file
Genes (27): ATG5 CDC37 CLK2 CLK3 ELAVL2 FBXL14 HSPA4 JMJD6 METTL21A MOV10 MYC NCOA5 PPHLN1 PRMT5 PSME3 RNF8 SIRT1 SRSF1 SRSF3 SUV39H1 TRIM25 U2AF2 UBE2O USP11 USP13 USP9X YWHAG

Column: JEM_20191779_TableS5.docx-0-Table_S5_Genes_that_are_associated_with_ribosomal_biogenesis_among_the_500_up-regulated_genes
Caption: similarly affected, we reexamined the top 500 genes affected by CLK3. As shown in **Table S5**  lists genes that are associated with ribosomal biogenesis among the 500 up-regulated genes  Click here for additional data file
Genes (26): EIF3B EIF3K FAU IMP3 MRPL11 MRPL12 MRPL23 MRPL27 MRPL32 MRPS11 MRPS12 MRPS2 MRPS5 MRPS7 NOP10 POP5 RPL18 RPL21 RPL22 RPL27 RPL28 RPL35A RPL38 RPLP1 RPS15 WDR18
